Paper: PMC3305352
Source: Rummagene, which extracts columns of genes from supplementary tables. Genes are given as human symbols even where the study used another organism, and not in the table's order.

Column: 1297-9716-43-14.nxml--Gene
Caption: were assessed by using a NanoDrop spectrophotometer (NanoDrop Technologies, Wilmington, DE, USA). Total RNA (**1**)  List of primers used in this study18SACTBPPIATLR1TLR2TLR4TLR5TLR6NOD1NOD2
Genes (9): TLR1, NOD2, PPIA, TLR6, TLR4, TLR2, ACTB, NOD1, TLR5
